Paper: PMC6699904
Gene lists read by software from the paper's tables and supplementary files (Rummagene). Names were converted to human gene symbols, whatever the organism studied; row order is not kept.

Column: v1.xml-Table_1-Gene
Genes (9): CALCA CALCB CALCRL CCL2 IL6 NGF RAMP1 TAC1 TACR1
